Paper: PMC4556666
Source: Rummagene, which extracts columns of genes from supplementary tables. Genes are given as human symbols even where the study used another organism, and not in the table's order.

Column: pone.0137019.s006.xlsx-Feuil1-Gene
Caption: of additional genes from the candidate region were obtained and yielded no deleterious variant (**S3 Table**)  Genes located in the critical region and excluded as candidate genes.Ensembl gene identifications are provided (www.ensembl.org). The description of the genes was obtained from the GeneCards database (www.genecards.org/). Expression data (mouse and human) were extracted from BioGPS (http://biogps.org). Mouse knockout data were extracted from the Mouse Genome Informatics (MGI) database (www.informatics.jax.org). Prediction of functional effect of SNP was performed using Polyphen2 (http://genetics.bwh.harvard.edu/pph2/index.shtml).(XLSX)  Click here for additional data file
Genes (11): NKIRAS1 STK39 SEC61G UBE2E2 ZNF385D NR1D2 EEF1A1 THRB RARB UBE2E1 TOP2B
